Paper: PMC4482623 (part 36 of 41)
Source: Rummagene, which extracts columns of genes from supplementary tables. Genes are given as human symbols even where the study used another organism, and not in the table's order.

Column: pone.0130743.s007.xls-Top_15-Unnamed_9
Genes (2410): A2M AARS1 AARSD1 AATF ABCC1 ABCC2 ABCD3 ABCF1 ABL1 ACACA ACAT1 ACD ACIN1 ACLY ACTA1 ACTA2 ACTB ACTBL2 ACTC1 ACTG1 ACTL6A ACTN1 ACTN2 ACTN4 ACTR1A ACTR2 ACTR3 ACVR1 ACVR1B ADAM15 ADAR ADRB2 ADRM1 ADSL AFDN AFF1 AGFG1 AGO1 AGO2 AGO3 AGO4 AHCY AHCYL1 AHR AICDA AIFM1 AIMP1 AIMP2 AIRE AKAP8 AKAP8L AKAP9 AKT1 AKT2 AKTIP ALB ALDOA ALK ALYREF AMFR AMOT AMOTL2 AMPH ANAPC1 ANAPC10 ANAPC11 ANAPC2 ANAPC4 ANAPC5 ANAPC7 ANKRD28 ANP32A ANP32B ANXA1 ANXA2 ANXA5 ANXA6 ANXA7 AP1B1 AP1G1 AP2A1 AP2B1 AP2M1 APBB1 APC APEH APEX1 APLP1 APOA1 APOB APOE APP APPBP2 APPL1 AR ARAF ARF1 ARF6 ARHGAP17 ARHGAP32 ARHGDIA ARHGEF2 ARHGEF7 ARID1A ARIH1 ARIH2 ARNT ARPC1A ARPC1B ARPC2 ARPC3 ARPC4 ARPC5 ARRB1 ARRB2 ASAP1 ASCC2 ASF1A ASF1B ASH2L ASNS ASS1 ATAD3A ATF2 ATF3 ATF4 ATG16L1 ATG3 ATG7 ATIC ATM ATN1 ATP13A2 ATP1A1 ATP2A2 ATP4A ATP5F1A ATP5F1B ATP5F1C ATP6V1A ATP6V1B1 ATP6V1B2 ATP6V1C1 ATP6V1E1 ATP6V1F ATP6V1H ATR ATRX ATXN1 ATXN1L ATXN2 ATXN2L ATXN3 ATXN7 AUP1 AURKA AURKB AXIN1 BABAM1 BABAM2 BACH1 BAD BAG1 BAG2 BAG3 BAG6 BANF1 BAP1 BARD1 BAX BAZ1B BCAP31 BCAR1 BCAS2 BCCIP BCL10 BCL2 BCL2L1 BCL2L11 BCL3 BCL6 BCLAF1 BCOR BCR BECN1 BID BIN1 BIRC2 BIRC3 BIRC5 BLM BLNK BMI1 BMPR1A BMPR1B BMPR2 BMX BOP1 BRAF BRCA1 BRCA2 BRCC3 BRD4 BRD7 BRF2 BRMS1 BSG BTBD2 BTK BTRC BUB1 BUB1B BUB3 BYSL C1QBP CA9 CACNA1A CACYBP CAD CALCOCO2 CALM1 CALR CALU CAMK1 CAMK2A CAND1 CANX CAP1 CAPN1 CAPN2 CAPNS1 CAPZA1 CAPZB CARM1 CARS1 CASK CASP10 CASP2 CASP3 CASP4 CASP7 CASP8 CASP9 CAV1 CAVIN1 CBL CBLB CBLC CBS CBX1 CBX2 CBX3 CBX4 CBX5 CBX6 CBX7 CBX8 CCAR2 CCDC85B CCDC90B CCNA1 CCNA2 CCNB1 CCNC CCND1 CCND3 CCNE1 CCNH CCNK CCNT1 CCP110 CCT2 CCT3 CCT4 CCT5 CCT6A CCT7 CCT8 CD247 CD2AP CD2BP2 CD4 CD40 CD44 CD81 CDC16 CDC20 CDC23 CDC25A CDC25B CDC25C CDC27 CDC34 CDC37 CDC42 CDC45 CDC5L CDC6 CDC7 CDC73 CDH1 CDH2 CDK1 CDK11A CDK11B CDK19 CDK2 CDK20 CDK3 CDK4 CDK5 CDK5RAP2 CDK5RAP3 CDK6 CDK7 CDK8 CDK9 CDKN1A CDKN1B CDKN2A CDT1 CDV3 CEBPA CEBPB CEBPE CENPA CENPU CEP126 CEP170 CEP55 CEP70 CEP76 CFL1 CFLAR CFTR CHAF1A CHD1L CHD3 CHD4 CHEK1 CHEK2 CHERP CHFR CHGB CHMP4A CHUK CIRBP CKAP5 CKB CLIC1 CLINT1 CLK2 CLK3 CLN3 CLN5 CLN8 CLNS1A CLTC CLU CNBP CNDP2 CNTN2 COIL COL1A1 COMMD1 COP1 COPA COPB1 COPB2 COPG1 COPS2 COPS3 COPS4 COPS5 COPS6 COPS7A COPS7B COPS8 CORO1B CORO1C CPLX1 CPNE1 CPSF1 CPSF2 CPSF6 CPSF7 CPT1A CREB1 CREBBP CRK CRKL CRMP1 CRYAB CSDE1 CSE1L CSK CSNK1A1 CSNK1D CSNK1E CSNK2A1 CSNK2A2 CSNK2B CSTF2 CTBP1 CTBP2 CTCF CTDP1 CTNNA1 CTNNB1 CTNNBL1 CTNND1 CTPS1 CTR9 CTSB CTTN CUL1 CUL2 CUL3 CUL4A CUL4B CUL5 CYC1 CYLD DAB2 DAG1 DAP3 DARS1 DAXX DAZAP2 DBN1 DBNL DCAF1 DCAF7 DCAF8 DCC DCD DCPS DCTN1 DCTN2 DCUN1D1 DCX DDA1 DDB1 DDB2 DDIT3 DDOST DDX1 DDX17 DDX20 DDX21 DDX23 DDX24 DDX39A DDX39B DDX3X DDX42 DDX5 DDX56 DDX6 DEK DERL1 DES DFFA DHX15 DHX16 DHX30 DHX38 DHX8 DHX9 DIABLO DIAPH1 DICER1 DIMT1 DISC1 DKC1 DLD DLG1 DLG3 DLG4 DMAP1 DMD DMWD DNAJA1 DNAJA2 DNAJA3 DNAJB1 DNAJB11 DNAJC7 DNM1 DNM1L DNM2 DNMT1 DNMT3A DNMT3B DOCK7 DOK1 DOT1L DPF2 DPYSL2 DR1 DSP DST DSTN DTL DTNBP1 DVL1 DVL2 DVL3 DYNC1H1 DYNC1I1 DYNC1I2 DYNC1LI1 DYNLL1 DYRK1A DYRK1B DYRK2 DZIP3 E2F1 E2F3 E2F4 E2F6 EBNA1BP2 ECHS1 ECPAS ECSIT ECT2 EDC4 EED EEF1A1 EEF1A2 EEF1AKMT3 EEF1B2 EEF1D EEF1E1 EEF1G EEF2 EEF2K EFEMP2 EFTUD2 EGFR EHD1 EHMT1 EHMT2 EIF1B EIF2AK2 EIF2B2 EIF2B3 EIF2S1 EIF2S2 EIF2S3 EIF3A EIF3B EIF3C EIF3CL EIF3D EIF3E EIF3F EIF3G EIF3H EIF3I EIF3K EIF3L EIF4A1 EIF4A2 EIF4A3 EIF4B EIF4E EIF4G1 EIF4H EIF5 EIF5A EIF6 ELAVL1 ELK1 ELL ELOB ELOC ELP1 EMD ENO1 ENO2 EP300 EPAS1 EPB41L1 EPN1 EPOR EPRS1 EPS15 EPS8 ERBB2 ERBB3 ERBB4 ERBIN ERC1 ERCC3 ERCC6 ERCC8 ERG ERH ERLIN2 ERP44 ERVW-1 ESR1 ESR2 ESRRA ETS1 ETV6 EWSR1 EXOC1 EXOC8 EXOSC10 EXOSC2 EXOSC4 EXOSC5 EXOSC6 EZH2 EZR FADD FAF1 FAF2 FANCA FANCC FANCD2 FANCG FANCI FANCM FARSB FAS FASLG FASN FAU FBL FBLN1 FBXO25 FBXO5 FBXO6 FBXW11 FBXW4 FBXW7 FBXW8 FEN1 FERMT2 FEZ1 FGFR1 FGFR3 FH FHL1 FHL2 FKBP3 FKBP4 FKBP5 FKBP8 FLII FLNA FLNB FLNC FLOT1 FLOT2 FMNL1 FN1 FOS FOXO1 FOXO3 FTH1 FTL FTSJ3 FUBP1 FUS FXR2 FYN FZR1 G3BP1 G3BP2 G6PD GAB2 GABARAP GABARAPL1 GABARAPL2 GADD45A GADD45G GANAB GAPDH GART GATA1 GATAD2B GBP2 GCH1 GCN1 GDF9 GDI1 GEMIN2 GEMIN4 GEMIN5 GFAP GFI1B GGA1 GGA2 GGA3 GHR GIGYF2 GIPC1 GIT1 GIT2 GLP1R GLRX3 GMPS GNA12 GNA13 GNAI1 GNAI2 GNAI3 GNAQ GNAS GNB1 GNB2 GNB4 GNL3 GOLGA2 GOPC GORASP2 GPN1 GPRASP1 GPS1 GPS2 GRAP2 GRB10 GRB2 GRB7 GRIP1 GRK2 GRK5 GRN GSK3A GSK3B GSN GSPT1 GSTK1 GTF2A1 GTF2B GTF2E1 GTF2E2 GTF2F1 GTF2F2 GTF2H1 GTF2I GTF3C1 GTF3C3 GTF3C4 GTPBP4 H1-0 H1-1 H1-10 H1-2 H1-3 H1-4 H1-5 H2AC20 H2AC4 H2AX H2AZ1 H2AZ2 H2BC21 H2BC3 H3-3A H3-4 H3C1 H3C14 H3C6 H4C1 H4C14 H4C16 H4C6 HADHA HADHB HAP1 HARS1 HAUS1 HAX1 HBA1 HCFC1 HCK HDAC1 HDAC11 HDAC2 HDAC3 HDAC4 HDAC5 HDAC6 HDAC7 HDAC8 HDAC9 HDGF HDLBP HECW2 HERC2 HES1 HEXIM1 HGS HIF1A HINFP HIPK2 HIPK3 HIPK4 HIRIP3 HIVEP1 HK1 HLA-A HLA-B HMGA1 HMGB1 HMGB2 HMOX2 HNF1A HNF4A HNRNPA0 HNRNPA1 HNRNPA2B1 HNRNPA3 HNRNPAB HNRNPC HNRNPD HNRNPDL HNRNPF HNRNPH1 HNRNPH2 HNRNPH3 HNRNPK HNRNPL HNRNPM HNRNPR HNRNPU HNRNPUL1 HNRNPUL2 HOXA1 HP HP1BP3 HRAS HSF1 HSP90AA1 HSP90AB1 HSP90B1 HSPA1A HSPA1B HSPA1L HSPA2 HSPA4 HSPA4L HSPA5 HSPA6 HSPA8 HSPA9 HSPB1 HSPBP1 HSPD1 HSPE1 HSPH1 HTATSF1 HTRA2 HTT HUWE1 HYOU1 IARS1 ICAM1 ID2 ID3 IDH1 IFIT1 IFIT2 IFIT3 IFT54 IGBP1 IGF1R IGF2BP1 IGF2BP3 IGSF21 IGSF8 IK IKBKB IKBKE IKBKG IKZF1 IL7R ILF2 ILF3 ILK IMMT IMPDH2 ING1 ING2 ING3 ING4 ING5 INPP5D INPPL1 INSIG2 INSR INTS1 INTS3 INTS5 INTS6 IPO11 IPO4 IPO5 IPO7 IPO9 IQCB1 IQGAP1 IRAK1 IRAK2 IRF1 IRF3 IRF5 IRF7 IRS1 IRS2 IRS4 ISG15 ISOC1 ITCH ITGA4 ITGB1 ITPR1 ITSN1 ITSN2 JAK1 JAK2 JAK3 JMJD6 JUN JUNB JUND JUP KARS1 KAT2A KAT2B KAT5 KAT6A KAT7 KAT8 KBTBD7 KCMF1 KCND3 KDM1A KDM5B KDR KEAP1 KHDRBS1 KHDRBS2 KHDRBS3 KHSRP KIF23 KIF5B KIFBP KIT KLC1 KLC2 KLF5 KMT2A KPNA1 KPNA2 KPNA3 KPNA4 KPNA6 KPNB1 KRAS KRT1 KRT10 KRT14 KRT15 KRT16 KRT17 KRT18 KRT19 KRT2 KRT5 KRT8 KRT9 KRTAP4-12 KXD1 KYNU LAGE3 LAMP2 LAMTOR3 LARP1 LARP7 LARS1 LAT LATS1 LATS2 LBR LCK LDHA LDHB LDOC1 LEF1 LEO1 LGALS1 LGALS3BP LIG4 LMAN1 LMNA LMNB1 LMO2 LMO4 LNX1 LONP1 LPP LRIF1 LRP1 LRP2 LRPPRC LRRK1 LRRK2 LRSAM1 LSM1 LSM2 LSM3 LSM4 LSM7 LUC7L LUC7L2 LUC7L3 LYAR LYN LZTR1 MACF1 MACROH2A1 MAD2L1 MAD2L2 MAFG MAGEA11 MAGED1 MAGED2 MAGOH MALT1 MAP1B MAP1LC3A MAP1LC3B MAP2 MAP2K1 MAP2K3 MAP2K4 MAP2K7 MAP3K1 MAP3K11 MAP3K14 MAP3K20 MAP3K3 MAP3K5 MAP3K7 MAP4 MAPK1 MAPK10 MAPK11 MAPK13 MAPK14 MAPK3 MAPK6 MAPK7 MAPK8 MAPK8IP2 MAPK9 MAPKAPK2 MAPRE1 MAPT MARCKS MARK2 MARK3 MARK4 MAST1 MAT2B MATR3 MAVS MAX MBD2 MBD3 MBIP MBP MCC MCCC2 MCL1 MCM10 MCM2 MCM3 MCM4 MCM5 MCM6 MCM7 MCRS1 MDC1 MDFI MDM2 MDM4 MECP2 MED1 MED10 MED12 MED13 MED14 MED15 MED16 MED17 MED18 MED19 MED21 MED23 MED24 MED25 MED26 MED27 MED28 MED29 MED30 MED31 MED4 MED6 MED7 MED8 MED9 MEF2C MEF2D MEN1 MEPCE MET METTL1 METTL18 METTL23 MGMT MGRN1 MIB1 MID1 MIS12 MKI67 MKRN3 MLH1 MLLT1 MLLT3 MME MMS19 MNAT1 MOB1A MOB1B MOB4 MORF4L1 MORF4L2 MOV10 MPG MPRIP MPV17 MRE11 MRPL11 MRPL12 MRPL13 MRPL14 MRPL15 MRPL19 MRPL23 MRPL32 MRPL38 MRPL39 MRPL40 MRPL41 MRPL44 MRPL49 MRPL53 MRPL58 MRPL9 MRPS22 MRPS26 MRPS27 MRPS28 MRPS7 MRPS9 MSH2 MSH6 MSN MTA1 MTA2 MTA3 MTHFD1 MTOR MTREX MYB MYBBP1A MYBL2 MYC MYCBP2 MYD88 MYH10 MYH9 MYL12A MYL6 MYO1C MYO1E MYO6 MYOC MYOD1 NAA38 NACA NAE1 NAGK NAP1L1 NAP1L4 NARS1 NASP NBN NBR1 NCBP1 NCF1 NCK1 NCK2 NCOA1 NCOA2 NCOA3 NCOA6 NCOR1 NCOR2 NCSTN NDC80 NDEL1 NDN NDRG1 NDUFA2 NDUFA7 NDUFB9 NDUFS1 NDUFS3 NDUFS8 NDUFV1 NDUFV2 NEDD4 NEDD4L NEDD8 NEDD9 NEFH NEK2 NEK6 NELFB NELFCD NENF NF2 NFE2L2 NFIA NFKB1 NFKB2 NFKBIA NFX1 NFYA NFYC NGFR NHERF1 NHERF2 NIF3L1 NIFK NINL NIPSNAP2 NKX3-1 NLK NME1 NME2 NMI NMT1 NOL3 NOLC1 NONO NOP2 NOP56 NOP58 NOS2 NOS3 NOTCH1 NPEPPS NPLOC4 NPM1 NR0B2 NR1H2 NR1H3 NR1I2 NR2C1 NR3C1 NR4A1 NRDC NRF1 NRIP1 NSD2 NSF NSFL1C NSUN2 NTRK1 NUB1 NUBP2 NUCLEOLIN NUDC NUDCD2 NUDT18 NUDT21 NUDT3 NUMA1 NUP107 NUP133 NUP153 NUP188 NUP205 NUP214 NUP62 NUP93 NUP98 NXF1 OGFOD1 OGT OLA1 OPTN ORC2 ORC4 ORC5 OS9 OSGEP OTUB1 OTUB2 OTUD4 OXCT1 OXSR1 P3H1 P4HB PA2G4 PAAF1 PABPC1 PABPC4 PACSIN1 PACSIN2 PACSIN3 PAF1 PAFAH1B1 PAFAH1B2 PAFAH1B3 PAICS PAK1 PAK2 PAN2 PARD3 PARD6A PARK7 PARP1 PAWR PAX6 PAXIP1 PBK PBRM1 PBX1 PCBD1 PCBD2 PCBP1 PCBP2 PCGF2 PCGF6 PCK1 PCM1 PCMT1 PCNA PDCD10 PDCD4 PDCD6 PDCD6IP PDE4D PDE4DIP PDGFRB PDHB PDIA3 PDIA4 PDIA6 PDLIM5 PDLIM7 PDPK1 PDS5A PELP1 PEPD PEX14 PEX19 PEX5 PFAS PFDN1 PFDN2 PFDN5 PFKL PFKP PFN1 PFN2 PGAM5 PGD PGK1 PGR PGRMC1 PHB1 PHB2 PHC2 PHF5A PHF8 PHGDH PHKG2 PIAS1 PIAS2 PIAS3 PIAS4 PICK1 PIDD1 PIK3CA PIK3R1 PIK3R2 PIK3R3 PIM1 PIN1 PINK1 PJA1 PKM PKN1 PLCG1 PLEC PLEKHA5 PLEKHF2 PLG PLIN3 PLK1 PLOD1 PLOD2 PLPBP PLRG1 PLSCR1 PML PMS1 PMS2 PNKP PNN PNO1 POLA1 POLA2 POLD1 POLR1A POLR1C POLR2A POLR2B POLR2C POLR2D POLR2E POLR2G POLR2H POLR2J POLR3D POMP POP1 POT1 POU2F1 POU5F1 PPARA PPARD PPARG PPARGC1A PPFIA1 PPIA PPIB PPID PPM1B PPM1G PPME1 PPP1CA PPP1CB PPP1CC PPP1R12A PPP1R2 PPP1R8 PPP2CA PPP2CB PPP2R1A PPP2R1B PPP2R2A PPP2R2B PPP2R2D PPP2R5D PPP3CA PPP4C PPP5C PPP6C PPP6R1 PPP6R2 PPP6R3 PQBP1 PRAME PRDX1 PRDX2 PRDX3 PRDX4 PRDX5 PRDX6 PRKAA1 PRKAA2 PRKAB1 PRKAB2 PRKACA PRKACB PRKAR1A PRKAR2A PRKCA PRKCB PRKCD PRKCE PRKCI PRKCZ PRKDC PRKN PRMT1 PRMT3 PRMT5 PRMT6 PRNP PRP4K PRPF19 PRPF3 PRPF31 PRPF4 PRPF40A PRPF6 PRPF8 PRRC2A PSAP PSEN1 PSEN2 PSIP1 PSMA1 PSMA2 PSMA3 PSMA4 PSMA5 PSMA6 PSMA7 PSMA8 PSMB1 PSMB2 PSMB3 PSMB4 PSMB5 PSMB6 PSMB7 PSMB8 PSMC1 PSMC2 PSMC3 PSMC4 PSMC5 PSMC6 PSMD1 PSMD10 PSMD11 PSMD12 PSMD13 PSMD14 PSMD2 PSMD3 PSMD4 PSMD5 PSMD6 PSMD7 PSMD8 PSMD9 PSME1 PSME2 PSME3 PSTPIP1 PTBP1 PTCD3 PTEN PTGES3 PTK2 PTK2B PTMA PTMS PTN PTP4A3 PTPA PTPN1 PTPN11 PTPN12 PTPN14 PTPN6 PTTG1 PUF60 PXN PYM1 QKI RAB11A RAB1A RAB4A RAB5A RAB7A RAB8A RABAC1 RABEP1 RAC1 RACK1 RAD18 RAD21 RAD23A RAD23B RAD50 RAD51 RAD52 RAE1 RAF1 RALA RALY RAN RANBP2 RANBP3 RANBP9 RANGAP1 RAP1A RAP1B RAP1GDS1 RARA RARG RARS1 RASA1 RASSF1 RASSF5 RB1 RB1CC1 RBBP4 RBBP5 RBBP6 RBBP7 RBBP8 RBCK1 RBFOX2 RBL1 RBL2 RBM10 RBM14 RBM25 RBM39 RBM4 RBM48 RBM8A RBMS1 RBMX RBPJ RBPMS RBX1 RCC1 RCHY1 RCN1 RCN2 RCOR1 RDX RECQL5 REL RELA RELB REST RFC1 RFC2 RFC4 RFC5 RGS2 RHOA RHOT2 RHOXF2 RICTOR RIGI RING1 RIOK2 RIPK1 RIPK2 RNF10 RNF11 RNF111 RNF114 RNF115 RNF126 RNF168 RNF185 RNF2 RNF20 RNF31 RNF32 RNF4 RNF40 RNF5 RNF7 RNF8 RNH1 RNPS1 RPA1 RPA2 RPA3 RPAP1 RPAP2 RPAP3 RPL10 RPL10A RPL10L RPL11 RPL12 RPL13 RPL13A RPL14 RPL15 RPL17 RPL18 RPL18A RPL19 RPL21 RPL22 RPL23 RPL23A RPL24 RPL26 RPL27 RPL27A RPL28 RPL29 RPL3 RPL30 RPL31 RPL32 RPL34 RPL35 RPL36 RPL36A RPL37A RPL38 RPL4 RPL5 RPL6 RPL7 RPL7A RPL8 RPL9 RPLP0 RPLP1 RPLP2 RPN1 RPN2 RPRD1B RPS10 RPS11 RPS12 RPS13 RPS14 RPS15 RPS15A RPS16 RPS17 RPS18 RPS19 RPS2 RPS20 RPS21 RPS23 RPS24 RPS25 RPS26 RPS27 RPS27A RPS27L RPS28 RPS29 RPS3 RPS3A RPS4X RPS5 RPS6 RPS6KA1 RPS6KA3 RPS6KA5 RPS6KA6 RPS6KB1 RPS7 RPS8 RPS9 RPSA RPTOR RRBP1 RRP1B RRS1 RSL1D1 RTF1 RTN4 RUNX1 RUNX1T1 RUNX2 RUVBL1 RUVBL2 RXRA RXRB RYBP RYK S100A10 S100A16 S100A8 S100A9 S100B SAE1 SAFB SAFB2 SAMHD1 SAP130 SAP18 SAP25 SAP30 SAP30BP SARNP SART1 SART3 SAT1 SATB1 SAV1 SBDS SCFD1 SCO2 SCP2 SDHA SDHB SEC13 SEC16A SEC22B SEC23A SEC24A SEC24C SEL1L SENP3 SERBP1 SERPINB9 SERPINH1 SERTAD1 SET SETD7 SETDB1 SF1 SF3A1 SF3A2 SF3A3 SF3B1 SF3B2 SF3B3 SF3B4 SF3B6 SFN SFPQ SFXN1 SGK1 SGTA SH3BP4 SH3GL1 SH3GL2 SH3GL3 SH3GLB1 SH3KBP1 SHBG SHC1 SHMT1 SHMT2 SIAH1 SIAH2 SIN3A SIN3B SIRT1 SIRT2 SIRT3 SIRT5 SIRT7 SKI SKIC8 SKIL SKP1 SKP2 SLC25A10 SLC25A3 SLC25A5 SLC25A6 SLC2A4 SLIRP SLMAP SLX1B SLX4 SMAD1 SMAD2 SMAD3 SMAD4 SMAD5 SMAD6 SMAD7 SMAD9 SMARCA2 SMARCA4 SMARCA5 SMARCAD1 SMARCB1 SMARCC1 SMARCC2 SMARCD1 SMARCE1 SMC1A SMC2 SMC3 SMC4 SMN1 SMS SMU1 SMURF1 SMURF2 SNAI1 SNAP23 SNAP25 SNAPIN SNCA SND1 SNF8 SNRNP200 SNRNP40 SNRNP70 SNRPA SNRPA1 SNRPB SNRPB2 SNRPC SNRPD1 SNRPD2 SNRPD3 SNRPE SNRPF SNRPG SNTA1 SNU13 SNW1 SNX1 SNX2 SNX3 SNX6 SOCS1 SOCS3 SOD1 SON SORBS1 SORBS2 SORBS3 SORD SOS1 SOX2 SP1 SP100 SP3 SPART SPEN SPI1 SPP1 SPRY2 SPTAN1 SPTBN1 SQSTM1 SRA1 SRC SREBF1 SREBF2 SREK1 SRF SRP14 SRP9 SRPK1 SRPK2 SRPK3 SRPRB SRRM1 SRRM2 SRRT SRSF1 SRSF10 SRSF11 SRSF2 SRSF3 SRSF4 SRSF5 SRSF6 SRSF7 SRSF9 SRXN1 SSB SSBP1 SSR1 SSR4 SSRP1 ST13 STAG2 STAM STAM2 STAMBP STAT1 STAT3 STAT5A STAT5B STAT6 STAU1 STING1 STIP1 STK11 STK24 STK25 STK26 STK3 STK38 STK4 STOM STRAP STRIP1 STRN STRN3 STRN4 STUB1 STX1A STX4 STX5 STX7 SUB1 SUGP1 SUGT1 SULT1A1 SUMO1 SUMO2 SUMO3 SUMO4 SUPT16H SUPT3H SUPT5H SURF2 SURF4 SUV39H1 SUV39H2 SUZ12 SVIL SWAP70 SYK SYNCRIP SYVN1 TAB1 TAB2 TADA2A TADA3 TAF1 TAF10 TAF15 TAF1B TAF1D TAF4 TAF5 TAF6 TAF7 TAF9 TAL1 TANK TARDBP TARS1 TAT TBCB TBCD TBK1 TBL1X TBL1XR1 TBP TBXA2R TCEA1 TCEA2 TCERG1 TCF12 TCF3 TCF4 TCOF1 TCP1 TDP2 TELO2 TERF1 TERF2 TERF2IP TERT TFAP2A TFAP4 TFDP1 TFG TFRC TGFB1 TGFB1I1 TGFBR1 TGFBR2 TGM2 THBS1 THOC1 THOC2 THOC5 THOC6 THOP1 THRA THRAP3 THRB TIAL1 TIMM13 TIMM50 TINF2 TIRAP TJP1 TJP2 TK1 TKT TLE1 TLN1 TLR4 TMED10 TMED9 TMEM177 TMOD3 TMPO TNF TNFAIP3 TNFRSF14 TNFRSF1A TNIK TNIP1 TNK2 TNNT1 TNPO1 TNPO3 TOE1 TOLLIP TOM1L1 TOMM20 TOMM40 TOP1 TOP2A TOP2B TOPBP1 TOPORS TP53 TP53BP1 TP53BP2 TP53RK TP63 TP73 TPD52L2 TPI1 TPM1 TPM3 TPM4 TPR TPRKB TPX2 TRA2A TRA2B TRADD TRAF1 TRAF2 TRAF3 TRAF4 TRAF5 TRAF6 TRAIP TRAP1 TRIB3 TRIM21 TRIM23 TRIM24 TRIM25 TRIM27 TRIM28 TRIM29 TRIM32 TRIM33 TRIM37 TRIM39 TRIM5 TRIM54 TRIM55 TRIM63 TRIM69 TRIM8 TRIP13 TRIP4 TRIP6 TRRAP TSC1 TSC2 TSC22D1 TSC22D4 TSG101 TSR1 TTC1 TTLL12 TTN TTR TUBA1A TUBA1B TUBA1C TUBA4A TUBB TUBB1 TUBB2A TUBB2B TUBB3 TUBB4A TUBB4B TUBB6 TUBG1 TUBGCP4 TUFM TWF2 TXN TXNDC5 TXNL1 TXNRD1 TYK2 TYMS U2AF1 U2AF2 UBA1 UBA2 UBA5 UBA52 UBA6 UBAP2L UBASH3B UBB UBC UBD UBE2A UBE2B UBE2C UBE2D1 UBE2D2 UBE2D3 UBE2D4 UBE2E1 UBE2E2 UBE2E3 UBE2G2 UBE2H UBE2I UBE2J1 UBE2K UBE2L3 UBE2L6 UBE2M UBE2N UBE2S UBE2U UBE2V1 UBE2V2 UBE2W UBE2Z UBE3A UBE4B UBL4A UBQLN1 UBQLN2 UBQLN4 UBR1 UBR4 UBR5 UBTF UBXN1 UBXN6 UBXN7 UCHL1 UCHL3 UCHL5 UFD1 UFM1 UGGT1 UGP2 UHRF1 UHRF2 UIMC1 ULK1 UNC119 UNC93B1 UNK UPF1 UPF2 UQCRC1 UQCRFS1 USF1 USHBP1 USO1 USP1 USP10 USP11 USP13 USP14 USP15 USP19 USP2 USP20 USP21 USP22 USP25 USP28 USP33 USP34 USP39 USP4 USP42 USP49 USP5 USP7 USP8 USP9X UTP14A UTRN VAMP2 VAPA VAPB VARS1 VASN VASP VAV1 VAV2 VBP1 VCAM1 VCL VCP VDAC1 VDAC2 VDAC3 VDR VHL VIM VKORC1 VPS26A VPS29 VPS35 VPS36 VPS4B VRK1 VTA1 VTN WARS1 WAS WASL WBP4 WDR1 WDR12 WDR18 WDR26 WDR33 WDR4 WDR48 WDR5 WDR77 WDR82 WIZ WNK1 WRAP73 WRN WWOX WWP1 WWP2 XAB2 XIAP XPC XPNPEP1 XPO1 XPO5 XPO7 XRCC1 XRCC5 XRCC6 XRN1 XRN2 YAF2 YAP1 YBX1 YBX3 YEATS4 YES1 YTHDC1 YWHAB YWHAE YWHAG YWHAH YWHAQ YWHAZ YY1 ZAP70 ZBTB16 ZC3H11A ZC3H13 ZC3H18 ZC3HAV1 ZCCHC8 ZFP36 ZFR ZFYVE19 ZFYVE9 ZHX1 ZMYM2 ZMYND11 ZNF24 ZNF326 ZNF408 ZNF512B ZNF638 ZNRD2 ZPR1 ZRANB2 ZSCAN1 ZWINT ZYX

Column: pone.0130743.s007.xls-Top_15-Unnamed_10
Genes (2409): A2M AARS1 AARSD1 AATF ABCC1 ABCC2 ABCD3 ABCF1 ABL1 ACACA ACAT1 ACD ACIN1 ACLY ACTA1 ACTA2 ACTB ACTBL2 ACTC1 ACTG1 ACTL6A ACTN1 ACTN2 ACTN4 ACTR1A ACTR2 ACTR3 ACVR1 ADAR ADRB2 ADRM1 ADSL AFDN AGFG1 AGO1 AGO2 AGO3 AGO4 AHCY AHCYL1 AHR AICDA AIFM1 AIMP1 AIMP2 AIRE AKAP8 AKAP8L AKAP9 AKT1 AKT2 AKTIP ALB ALDOA ALK ALYREF AMFR AMOT AMOTL2 AMPH ANAPC1 ANAPC10 ANAPC11 ANAPC2 ANAPC4 ANAPC5 ANAPC7 ANKRD28 ANP32A ANP32B ANXA1 ANXA2 ANXA5 ANXA7 AP1B1 AP1G1 AP2A1 AP2B1 AP2M1 APBB1 APC APEH APEX1 APLP1 APOA1 APOB APOE APP APPL1 AR ARAF ARF1 ARF6 ARHGAP17 ARHGAP32 ARHGDIA ARHGEF2 ARHGEF7 ARID1A ARIH1 ARIH2 ARNT ARPC1A ARPC1B ARPC2 ARPC3 ARPC4 ARPC5 ARRB1 ARRB2 ASAP1 ASCC2 ASF1A ASF1B ASH2L ASNS ASS1 ATAD3A ATF2 ATF3 ATF4 ATG16L1 ATG3 ATG7 ATIC ATM ATN1 ATP13A2 ATP1A1 ATP2A2 ATP4A ATP5F1A ATP5F1B ATP5F1C ATP6V1A ATP6V1B1 ATP6V1B2 ATP6V1C1 ATP6V1E1 ATP6V1F ATP6V1H ATR ATRX ATXN1 ATXN1L ATXN2 ATXN2L ATXN3 ATXN7 AUP1 AURKA AURKB AXIN1 BABAM1 BABAM2 BACH1 BAD BAG1 BAG2 BAG3 BAG6 BANF1 BAP1 BARD1 BAX BAZ1B BCAP31 BCAR1 BCAS2 BCCIP BCL10 BCL2 BCL2L1 BCL2L11 BCL3 BCL6 BCLAF1 BCOR BCR BECN1 BID BIN1 BIRC2 BIRC3 BIRC5 BLM BLNK BMI1 BMPR1A BMPR1B BMPR2 BOP1 BRAF BRCA1 BRCA2 BRCC3 BRD4 BRD7 BRF2 BRMS1 BSG BTBD2 BTK BTRC BUB1 BUB1B BUB3 BYSL C1QBP CA9 CACNA1A CACYBP CAD CALCOCO2 CALM1 CALR CALU CAMK1 CAMK2A CAND1 CANX CAP1 CAPN1 CAPN2 CAPNS1 CAPZA1 CAPZB CARM1 CARS1 CASK CASP10 CASP2 CASP3 CASP4 CASP7 CASP8 CASP9 CAV1 CAVIN1 CBL CBLB CBLC CBS CBX1 CBX2 CBX3 CBX4 CBX5 CBX6 CBX8 CCAR2 CCDC85B CCDC90B CCNA1 CCNA2 CCNB1 CCNC CCND1 CCND3 CCNE1 CCNH CCNK CCNT1 CCP110 CCT2 CCT3 CCT4 CCT5 CCT6A CCT7 CCT8 CD247 CD2AP CD2BP2 CD4 CD40 CD44 CD81 CDC16 CDC20 CDC23 CDC25A CDC25B CDC25C CDC27 CDC34 CDC37 CDC42 CDC45 CDC5L CDC6 CDC7 CDC73 CDH1 CDH2 CDK1 CDK11A CDK11B CDK19 CDK2 CDK20 CDK3 CDK4 CDK5 CDK5RAP2 CDK5RAP3 CDK6 CDK7 CDK8 CDK9 CDKN1A CDKN1B CDKN2A CDT1 CDV3 CEBPA CEBPB CEBPE CENPA CENPU CEP126 CEP170 CEP55 CEP70 CEP76 CFL1 CFLAR CFTR CHAF1A CHD1L CHD3 CHD4 CHEK1 CHEK2 CHERP CHFR CHGB CHUK CIRBP CKAP5 CKB CLIC1 CLINT1 CLK2 CLK3 CLN3 CLN5 CLNS1A CLTC CLU CNBP CNDP2 CNTN2 COIL COMMD1 COP1 COPA COPB1 COPB2 COPG1 COPS2 COPS3 COPS4 COPS5 COPS6 COPS7A COPS7B COPS8 CORO1B CORO1C CPLX1 CPNE1 CPSF1 CPSF2 CPSF6 CPSF7 CPT1A CREB1 CREBBP CRK CRKL CRMP1 CRYAB CSDE1 CSE1L CSK CSNK1A1 CSNK1D CSNK1E CSNK2A1 CSNK2A2 CSNK2B CSTF2 CTBP1 CTBP2 CTCF CTDP1 CTNNA1 CTNNB1 CTNNBL1 CTNND1 CTPS1 CTR9 CTSB CTTN CUL1 CUL2 CUL3 CUL4A CUL4B CUL5 CYLD DAB2 DAG1 DAP3 DARS1 DAXX DAZAP2 DBN1 DBNL DCAF1 DCAF7 DCAF8 DCC DCD DCPS DCTN1 DCTN2 DCUN1D1 DDA1 DDB1 DDB2 DDIT3 DDOST DDX1 DDX17 DDX20 DDX21 DDX23 DDX24 DDX39A DDX39B DDX3X DDX42 DDX5 DDX56 DDX6 DEK DERL1 DES DFFA DHX15 DHX16 DHX30 DHX38 DHX8 DHX9 DIABLO DIAPH1 DICER1 DIMT1 DISC1 DKC1 DLD DLG1 DLG3 DLG4 DMAP1 DMD DMWD DNAJA1 DNAJA2 DNAJA3 DNAJB1 DNAJB11 DNAJC7 DNM1 DNM1L DNM2 DNMT1 DNMT3A DNMT3B DOCK7 DOK1 DOT1L DPF2 DPYSL2 DR1 DSP DST DSTN DTL DTNBP1 DVL1 DVL2 DVL3 DYNC1H1 DYNC1I1 DYNC1I2 DYNC1LI1 DYNLL1 DYRK1A DYRK1B DYRK2 DZIP3 E2F1 E2F3 E2F4 E2F6 EBNA1BP2 ECHS1 ECPAS ECSIT ECT2 EDC4 EED EEF1A1 EEF1A2 EEF1AKMT3 EEF1B2 EEF1D EEF1E1 EEF1G EEF2 EEF2K EFEMP2 EFTUD2 EGFR EHD1 EHMT1 EHMT2 EIF1B EIF2AK2 EIF2B2 EIF2B3 EIF2S1 EIF2S2 EIF2S3 EIF3A EIF3B EIF3C EIF3CL EIF3D EIF3E EIF3F EIF3G EIF3H EIF3I EIF3K EIF3L EIF4A1 EIF4A2 EIF4A3 EIF4B EIF4E EIF4G1 EIF4H EIF5 EIF5A EIF6 ELAVL1 ELL ELOB ELOC ELP1 EMD ENO1 ENO2 EP300 EPAS1 EPB41L1 EPN1 EPOR EPRS1 EPS15 EPS8 ERBB2 ERBB3 ERBB4 ERBIN ERC1 ERCC3 ERCC6 ERCC8 ERG ERH ERLIN2 ERP44 ERVW-1 ESR1 ESR2 ESRRA ETS1 ETV6 EWSR1 EXOSC10 EXOSC2 EXOSC4 EXOSC5 EXOSC6 EZH2 EZR FADD FAF1 FAF2 FANCA FANCC FANCD2 FANCG FANCI FARSB FAS FASLG FASN FAU FBL FBLN1 FBXO25 FBXO5 FBXO6 FBXW11 FBXW4 FBXW7 FBXW8 FEN1 FERMT2 FEZ1 FGFR1 FGFR3 FH FHL1 FHL2 FKBP3 FKBP4 FKBP5 FKBP8 FLII FLNA FLNB FLNC FLOT1 FLOT2 FMNL1 FN1 FOS FOXO1 FOXO3 FTH1 FTSJ3 FUBP1 FUS FXR2 FYN FZR1 G3BP1 G3BP2 G6PD GAB2 GABARAP GABARAPL1 GABARAPL2 GADD45A GADD45G GANAB GAPDH GART GATA1 GATAD2B GBP2 GCN1 GDF9 GDI1 GEMIN2 GEMIN4 GEMIN5 GFAP GFI1B GGA1 GGA2 GGA3 GHR GIGYF2 GIPC1 GIT1 GIT2 GLP1R GLRX3 GMPS GNA13 GNAI1 GNAI2 GNAI3 GNAQ GNAS GNB1 GNB2 GNB4 GNL3 GOLGA2 GOPC GORASP2 GPN1 GPS1 GPS2 GRAP2 GRB10 GRB2 GRB7 GRIP1 GRK2 GRK5 GRN GSK3A GSK3B GSN GSPT1 GSTK1 GTF2A1 GTF2B GTF2E1 GTF2E2 GTF2F1 GTF2F2 GTF2H1 GTF2I GTF3C1 GTF3C3 GTF3C4 GTPBP4 H1-1 H1-10 H1-2 H1-3 H1-4 H1-5 H2AC20 H2AC4 H2AX H2AZ1 H2AZ2 H2BC21 H2BC3 H3-3A H3-4 H3C1 H3C14 H3C6 H4C1 H4C14 H4C16 H4C6 HADHA HADHB HAP1 HARS1 HAUS1 HAX1 HBA1 HCFC1 HCK HDAC1 HDAC11 HDAC2 HDAC3 HDAC4 HDAC5 HDAC6 HDAC7 HDAC8 HDAC9 HDGF HDLBP HECW2 HERC2 HES1 HEXIM1 HGS HIF1A HINFP HIPK2 HIPK3 HIPK4 HIRIP3 HIVEP1 HK1 HLA-A HLA-B HMGA1 HMGB1 HMGB2 HMOX2 HNF1A HNF4A HNRNPA0 HNRNPA1 HNRNPA2B1 HNRNPA3 HNRNPAB HNRNPC HNRNPD HNRNPDL HNRNPF HNRNPH1 HNRNPH2 HNRNPH3 HNRNPK HNRNPL HNRNPM HNRNPR HNRNPU HNRNPUL1 HNRNPUL2 HOXA1 HP HP1BP3 HRAS HSF1 HSP90AA1 HSP90AB1 HSP90B1 HSPA1A HSPA1B HSPA1L HSPA2 HSPA4 HSPA4L HSPA5 HSPA6 HSPA8 HSPA9 HSPB1 HSPBP1 HSPD1 HSPE1 HSPH1 HTATSF1 HTRA2 HTT HUWE1 HYOU1 IARS1 ICAM1 ID2 ID3 IDH1 IFIT1 IFIT2 IFIT3 IFT54 IGBP1 IGF1R IGF2BP1 IGF2BP3 IGSF21 IGSF8 IK IKBKB IKBKE IKBKG IKZF1 IL7R ILF2 ILF3 ILK IMMT IMPDH2 ING1 ING2 ING3 ING5 INPP5D INPPL1 INSIG2 INSR INTS1 INTS3 INTS5 INTS6 IPO11 IPO4 IPO5 IPO7 IPO9 IQCB1 IQGAP1 IRAK1 IRAK2 IRF1 IRF3 IRF5 IRF7 IRS1 IRS2 IRS4 ISG15 ISOC1 ITCH ITGA4 ITGB1 ITPR1 ITSN1 ITSN2 JAK1 JAK2 JAK3 JMJD6 JUN JUNB JUP KARS1 KAT2A KAT2B KAT5 KAT6A KAT7 KAT8 KBTBD7 KCMF1 KCND3 KDM1A KDM5B KDR KEAP1 KHDRBS1 KHDRBS2 KHDRBS3 KHSRP KIF23 KIF5B KIFBP KIT KLC1 KLC2 KLF5 KMT2A KPNA1 KPNA2 KPNA3 KPNA4 KPNA6 KPNB1 KRAS KRT1 KRT10 KRT14 KRT15 KRT16 KRT17 KRT18 KRT19 KRT2 KRT5 KRT8 KRT9 KRTAP4-12 KXD1 KYNU LAGE3 LAMP2 LAMTOR3 LARP1 LARP7 LARS1 LAT LATS1 LATS2 LBR LCK LDHA LDHB LDOC1 LEF1 LEO1 LGALS1 LGALS3BP LIG4 LMAN1 LMNA LMNB1 LMO2 LNX1 LONP1 LPP LRIF1 LRP1 LRP2 LRPPRC LRRK1 LRRK2 LRSAM1 LSM1 LSM2 LSM3 LSM4 LUC7L LUC7L2 LUC7L3 LYAR LYN LZTR1 MACF1 MACROH2A1 MAD2L1 MAD2L2 MAFG MAGEA11 MAGED1 MAGED2 MAGOH MALT1 MAP1B MAP1LC3A MAP1LC3B MAP2 MAP2K1 MAP2K3 MAP2K4 MAP2K7 MAP3K1 MAP3K11 MAP3K14 MAP3K3 MAP3K5 MAP3K7 MAP4 MAPK1 MAPK10 MAPK13 MAPK14 MAPK3 MAPK6 MAPK7 MAPK8 MAPK8IP2 MAPK9 MAPKAPK2 MAPRE1 MAPT MARCKS MARK2 MARK3 MARK4 MAST1 MAT2B MATR3 MAVS MAX MBD2 MBD3 MBIP MBP MCC MCCC2 MCL1 MCM10 MCM2 MCM3 MCM4 MCM5 MCM6 MCM7 MCRS1 MDC1 MDFI MDM2 MDM4 MECP2 MED1 MED10 MED12 MED13 MED14 MED15 MED16 MED17 MED18 MED19 MED21 MED23 MED24 MED25 MED26 MED27 MED28 MED29 MED30 MED31 MED4 MED6 MED7 MED8 MED9 MEF2D MEN1 MEPCE MET METTL1 METTL18 METTL23 MGMT MIB1 MID1 MIS12 MKI67 MKRN3 MLH1 MLLT1 MLLT3 MME MMS19 MNAT1 MOB1A MOB1B MOB4 MORF4L1 MORF4L2 MOV10 MPG MPV17 MRE11 MRPL11 MRPL12 MRPL13 MRPL14 MRPL15 MRPL19 MRPL23 MRPL24 MRPL32 MRPL37 MRPL38 MRPL39 MRPL40 MRPL41 MRPL42 MRPL44 MRPL49 MRPL53 MRPL58 MRPL9 MRPS22 MRPS26 MRPS27 MRPS28 MRPS7 MRPS9 MSH2 MSH6 MSN MTA1 MTA2 MTA3 MTHFD1 MTOR MTREX MYB MYBBP1A MYBL2 MYC MYCBP2 MYD88 MYH10 MYH9 MYL12A MYL6 MYO1C MYO1E MYO6 MYOC MYOD1 NAA38 NACA NAE1 NAGK NAP1L1 NAP1L4 NARS1 NASP NBN NBR1 NCBP1 NCF1 NCK1 NCK2 NCOA1 NCOA2 NCOA3 NCOA6 NCOR1 NCOR2 NCSTN NDC80 NDEL1 NDN NDRG1 NDUFA2 NDUFA7 NDUFB9 NDUFS1 NDUFS2 NDUFS3 NDUFS8 NDUFV1 NDUFV2 NEDD4 NEDD4L NEDD8 NEDD9 NEFH NEK2 NEK6 NELFB NELFCD NENF NF2 NFE2L2 NFIA NFKB1 NFKB2 NFKBIA NFX1 NFYA NFYC NGFR NHERF1 NHERF2 NIF3L1 NIFK NINL NIPSNAP2 NKX3-1 NLK NME1 NME2 NMI NMT1 NOL3 NOLC1 NONO NOP2 NOP56 NOP58 NOS2 NOS3 NOTCH1 NPEPPS NPLOC4 NPM1 NR0B2 NR1H2 NR1H3 NR1H4 NR1I2 NR2C1 NR2C2 NR3C1 NR4A1 NRDC NRF1 NRIP1 NSD2 NSF NSFL1C NSUN2 NTRK1 NUB1 NUBP2 NUCLEOLIN NUDC NUDCD2 NUDT18 NUDT21 NUDT3 NUMA1 NUP107 NUP133 NUP153 NUP188 NUP205 NUP214 NUP62 NUP93 NUP98 NXF1 OGFOD1 OGT OLA1 OPTN ORC2 ORC4 ORC5 OS9 OSBP OSGEP OTUB1 OTUB2 OTUD4 OXCT1 OXSR1 P3H1 P4HB PA2G4 PAAF1 PABPC1 PABPC4 PACSIN1 PACSIN2 PACSIN3 PAF1 PAFAH1B1 PAFAH1B2 PAFAH1B3 PAICS PAK1 PAK2 PAN2 PAPOLA PAPSS1 PARD3 PARD6A PARK7 PARP1 PAWR PAX6 PAXIP1 PBK PBRM1 PBX1 PCBD1 PCBD2 PCBP1 PCBP2 PCGF2 PCGF6 PCK1 PCM1 PCMT1 PCNA PDCD10 PDCD4 PDCD6 PDCD6IP PDE4D PDE4DIP PDGFRB PDHB PDIA3 PDIA4 PDIA6 PDLIM5 PDLIM7 PDPK1 PDS5A PELP1 PEPD PEX14 PEX19 PEX5 PFAS PFDN1 PFDN2 PFDN5 PFKL PFKP PFN1 PFN2 PGAM5 PGD PGK1 PGR PGRMC1 PHB1 PHB2 PHC2 PHF5A PHF8 PHGDH PHKG2 PIAS1 PIAS2 PIAS3 PIAS4 PICK1 PIDD1 PIK3CA PIK3R1 PIK3R2 PIK3R3 PIM1 PIN1 PINK1 PJA1 PKM PKN1 PLCG1 PLEC PLEKHA5 PLEKHF2 PLG PLIN3 PLK1 PLOD1 PLOD2 PLPBP PLRG1 PLSCR1 PML PMS1 PMS2 PNKP PNN PNO1 POLA1 POLA2 POLD1 POLR1A POLR1C POLR2A POLR2B POLR2C POLR2D POLR2E POLR2G POLR2H POLR2J POLR3D POMP POP1 POT1 POU2F1 POU5F1 PPARA PPARD PPARG PPARGC1A PPFIA1 PPIA PPIB PPID PPM1B PPM1G PPME1 PPP1CA PPP1CB PPP1CC PPP1R12A PPP1R2 PPP1R8 PPP2CA PPP2CB PPP2R1A PPP2R1B PPP2R2A PPP2R2B PPP2R2D PPP2R5D PPP3CA PPP4C PPP5C PPP6C PPP6R1 PPP6R2 PPP6R3 PPT2 PQBP1 PRAME PRDX1 PRDX2 PRDX3 PRDX4 PRDX5 PRDX6 PRKAA1 PRKAA2 PRKAB1 PRKAB2 PRKACA PRKACB PRKAR1A PRKAR2A PRKCA PRKCB PRKCD PRKCE PRKCI PRKCZ PRKDC PRKN PRKRA PRMT1 PRMT3 PRMT5 PRMT6 PRNP PRP4K PRPF19 PRPF3 PRPF31 PRPF4 PRPF40A PRPF6 PRPF8 PRRC2A PSAP PSEN1 PSEN2 PSIP1 PSMA1 PSMA2 PSMA3 PSMA4 PSMA5 PSMA6 PSMA7 PSMA8 PSMB1 PSMB2 PSMB3 PSMB4 PSMB5 PSMB6 PSMB7 PSMB8 PSMC1 PSMC2 PSMC3 PSMC4 PSMC5 PSMC6 PSMD1 PSMD10 PSMD11 PSMD12 PSMD13 PSMD14 PSMD2 PSMD3 PSMD4 PSMD5 PSMD6 PSMD7 PSMD8 PSMD9 PSME1 PSME2 PSME3 PSTPIP1 PTBP1 PTCD3 PTEN PTGES3 PTK2 PTK2B PTMA PTMS PTN PTP4A3 PTPA PTPN1 PTPN11 PTPN12 PTPN14 PTPN6 PTTG1 PUF60 PXN PYM1 QKI RAB11A RAB1A RAB4A RAB5A RAB7A RAB8A RABAC1 RABEP1 RAC1 RACK1 RAD18 RAD21 RAD23A RAD23B RAD50 RAD51 RAD52 RAE1 RAF1 RALA RALY RAN RANBP2 RANBP3 RANBP9 RANGAP1 RAP1A RAP1B RAP1GDS1 RARA RARG RARS1 RASA1 RASSF1 RASSF5 RB1 RB1CC1 RBBP4 RBBP5 RBBP6 RBBP7 RBBP8 RBCK1 RBFOX2 RBL1 RBL2 RBM10 RBM14 RBM25 RBM39 RBM4 RBM48 RBM8A RBMS1 RBMX RBPJ RBPMS RBX1 RCC1 RCHY1 RCN1 RCN2 RCOR1 RDX RECQL5 REL RELA RELB REST RFC1 RFC2 RFC4 RFC5 RGS2 RHOA RHOT2 RHOXF2 RICTOR RIGI RING1 RIOK2 RIPK1 RIPK2 RLIM RNF10 RNF11 RNF111 RNF114 RNF115 RNF126 RNF168 RNF185 RNF2 RNF20 RNF31 RNF32 RNF4 RNF40 RNF5 RNF7 RNF8 RNH1 RNPS1 RPA1 RPA2 RPA3 RPAP1 RPAP2 RPAP3 RPL10 RPL10A RPL10L RPL11 RPL12 RPL13 RPL13A RPL14 RPL15 RPL17 RPL18 RPL18A RPL19 RPL21 RPL22 RPL23 RPL23A RPL24 RPL26 RPL27 RPL27A RPL28 RPL29 RPL3 RPL30 RPL31 RPL32 RPL34 RPL35 RPL36 RPL36A RPL37A RPL38 RPL4 RPL5 RPL6 RPL7 RPL7A RPL8 RPL9 RPLP0 RPLP1 RPLP2 RPN1 RPN2 RPRD1B RPS10 RPS11 RPS12 RPS13 RPS14 RPS15 RPS15A RPS16 RPS17 RPS18 RPS19 RPS2 RPS20 RPS21 RPS23 RPS24 RPS25 RPS26 RPS27 RPS27A RPS27L RPS28 RPS29 RPS3 RPS3A RPS4X RPS5 RPS6 RPS6KA1 RPS6KA3 RPS6KA5 RPS6KA6 RPS6KB1 RPS7 RPS8 RPS9 RPSA RPTOR RRBP1 RRP1B RRS1 RSL1D1 RTF1 RTN4 RUNX1 RUNX1T1 RUNX2 RUNX3 RUVBL1 RUVBL2 RXRA RXRB RYBP RYK S100A10 S100A16 S100A8 S100A9 S100B SAE1 SAFB SAFB2 SAMHD1 SAMM50 SAP130 SAP18 SAP25 SAP30 SAP30BP SARNP SART1 SART3 SAT1 SATB1 SAV1 SBDS SCFD1 SCO2 SCP2 SDHA SDHB SEC13 SEC16A SEC22B SEC23A SEC24A SEC24C SEL1L SENP3 SERBP1 SERPINB9 SERPINH1 SERTAD1 SET SETD7 SETDB1 SF1 SF3A1 SF3A2 SF3A3 SF3B1 SF3B2 SF3B3 SF3B4 SF3B6 SFN SFPQ SFXN1 SGK1 SGTA SH3BP4 SH3GL1 SH3GL2 SH3GL3 SH3GLB1 SH3GLB2 SH3KBP1 SHBG SHC1 SHMT1 SHMT2 SIAH1 SIAH2 SIN3A SIN3B SIRT1 SIRT2 SIRT3 SIRT5 SIRT7 SKI SKIC8 SKIL SKP1 SKP2 SLC25A10 SLC25A11 SLC25A3 SLC25A5 SLC25A6 SLC2A4 SLIRP SLMAP SLX1B SLX4 SMAD1 SMAD2 SMAD3 SMAD4 SMAD5 SMAD6 SMAD7 SMAD9 SMARCA2 SMARCA4 SMARCA5 SMARCAD1 SMARCB1 SMARCC1 SMARCC2 SMARCD1 SMARCD2 SMARCE1 SMC1A SMC2 SMC3 SMC4 SMG1 SMN1 SMS SMU1 SMURF1 SMURF2 SNAI1 SNAP23 SNAPIN SNCA SND1 SNF8 SNRNP200 SNRNP40 SNRNP70 SNRPA SNRPA1 SNRPB SNRPB2 SNRPC SNRPD1 SNRPD2 SNRPD3 SNRPE SNRPF SNRPG SNTA1 SNU13 SNW1 SNX1 SNX2 SNX3 SNX6 SOCS1 SOCS3 SOD1 SON SORBS2 SORBS3 SORD SOS1 SOX2 SP1 SP100 SP3 SPART SPEN SPI1 SPOP SPP1 SPRY2 SPTAN1 SPTBN1 SQSTM1 SRA1 SRC SREBF1 SREBF2 SREK1 SRF SRP14 SRP68 SRP9 SRPK1 SRPK2 SRPK3 SRPRB SRRM1 SRRM2 SRRT SRSF1 SRSF10 SRSF11 SRSF2 SRSF3 SRSF4 SRSF5 SRSF6 SRSF7 SRSF9 SRXN1 SSB SSBP1 SSR1 SSR4 SSRP1 ST13 STAG2 STAM STAM2 STAMBP STAT1 STAT3 STAT5A STAT5B STAT6 STAU1 STIP1 STK11 STK24 STK25 STK26 STK3 STK38 STK4 STMN1 STOM STRAP STRIP1 STRN STRN3 STRN4 STUB1 STX1A STX4 STX5 STX7 SUB1 SUGP1 SUGT1 SULT1A1 SUMO1 SUMO2 SUMO3 SUMO4 SUPT16H SUPT3H SUPT5H SURF2 SURF4 SUV39H1 SUV39H2 SUZ12 SVIL SWAP70 SYK SYNCRIP SYVN1 TAB1 TAB2 TADA2A TADA3 TAF1 TAF10 TAF15 TAF1B TAF1D TAF4 TAF5 TAF6 TAF7 TAF9 TAGLN2 TAL1 TANK TARDBP TARS1 TAT TBCB TBCD TBK1 TBL1X TBL1XR1 TBP TBXA2R TCEA1 TCEA2 TCERG1 TCF3 TCF4 TCOF1 TCP1 TDG TDP2 TELO2 TERF1 TERF2 TERF2IP TERT TFAP2A TFAP4 TFDP1 TFG TFRC TGFB1 TGFB1I1 TGFBR1 TGFBR2 TGM2 THBS1 THOC1 THOC2 THOC5 THOC6 THOP1 THRA THRAP3 THRB TIAL1 TIMM13 TIMM50 TINF2 TIRAP TJP1 TJP2 TK1 TKT TLE1 TLN1 TLR4 TMED10 TMED9 TMEM177 TMOD3 TMPO TNF TNFAIP3 TNFRSF14 TNFRSF1A TNIK TNIP1 TNK2 TNNT1 TNPO1 TNPO3 TOE1 TOLLIP TOM1L1 TOMM20 TOMM40 TOMM70 TONSL TOP1 TOP2A TOP2B TOPBP1 TOPORS TP53 TP53BP1 TP53BP2 TP53RK TP63 TP73 TPD52L2 TPI1 TPM1 TPM2 TPM3 TPM4 TPR TPRKB TPX2 TRA2A TRA2B TRADD TRAF1 TRAF2 TRAF3 TRAF4 TRAF5 TRAF6 TRAIP TRAP1 TRIB3 TRIM21 TRIM23 TRIM24 TRIM25 TRIM27 TRIM28 TRIM29 TRIM32 TRIM33 TRIM37 TRIM39 TRIM5 TRIM54 TRIM55 TRIM63 TRIM69 TRIM8 TRIP13 TRIP4 TRIP6 TRRAP TSC1 TSC2 TSC22D1 TSC22D4 TSG101 TSR1 TTC1 TTI1 TTLL12 TTN TTR TUBA1A TUBA1B TUBA1C TUBA4A TUBB TUBB1 TUBB2A TUBB2B TUBB3 TUBB4A TUBB4B TUBB6 TUBG1 TUBGCP4 TUFM TWF2 TXN TXNDC5 TXNL1 TXNRD1 TYK2 TYMS U2AF1 U2AF2 U2SURP UBA1 UBA2 UBA5 UBA52 UBA6 UBAP2L UBASH3B UBB UBC UBD UBE2A UBE2B UBE2C UBE2D1 UBE2D2 UBE2D3 UBE2D4 UBE2E1 UBE2E2 UBE2E3 UBE2G2 UBE2H UBE2I UBE2J1 UBE2K UBE2L3 UBE2L6 UBE2M UBE2N UBE2O UBE2S UBE2U UBE2V1 UBE2V2 UBE2W UBE2Z UBE3A UBE4B UBFD1 UBL4A UBQLN1 UBQLN2 UBQLN4 UBR1 UBR4 UBR5 UBTF UBXN1 UBXN6 UBXN7 UCHL1 UCHL3 UCHL5 UFD1 UFM1 UGP2 UHRF1 UHRF2 UIMC1 ULK1 UNC119 UNK UPF1 UPF2 UQCRC1 UQCRC2 UQCRFS1 USF1 USHBP1 USO1 USP1 USP10 USP11 USP13 USP14 USP15 USP19 USP2 USP20 USP21 USP22 USP25 USP28 USP33 USP34 USP39 USP4 USP42 USP49 USP5 USP7 USP8 USP9X UTP14A UTRN VAMP2 VAPA VAPB VARS1 VASN VASP VAV1 VAV2 VBP1 VCAM1 VCL VCP VDAC1 VDAC2 VDAC3 VDR VHL VIM VKORC1 VPS26A VPS29 VPS35 VPS36 VPS4B VRK1 VTA1 VTN WARS1 WAS WASL WBP11 WBP4 WDHD1 WDR1 WDR12 WDR18 WDR26 WDR33 WDR4 WDR48 WDR5 WDR77 WDR82 WIZ WNK1 WRAP73 WRN WWOX WWP1 WWP2 XAB2 XIAP XPC XPNPEP1 XPO1 XPO5 XPO7 XPOT XRCC1 XRCC5 XRCC6 XRN1 XRN2 YAF2 YAP1 YBX1 YBX3 YEATS4 YES1 YTHDC1 YWHAB YWHAE YWHAG YWHAH YWHAQ YWHAZ YY1 ZAP70 ZBTB16 ZBTB7A ZC3H11A ZC3H13 ZC3H18 ZC3HAV1 ZCCHC8 ZFP36 ZFR ZFYVE19 ZFYVE9 ZHX1 ZMYM2 ZMYND11 ZNF24 ZNF326 ZNF408 ZNF512B ZNF638 ZNRD2 ZPR1 ZRANB2 ZSCAN1 ZWINT ZYX
